Paper: PMC11871073
Gene lists read by software from the paper's tables and supplementary files (Rummagene). Names were converted to human gene symbols, whatever the organism studied; row order is not kept.

Column: 41467_2025_57107_MOESM12_ESM.xlsx-Supplementary_Data_10-Unnamed_2
Genes (44): ACADVL ACAT1 AGRN ANXA1 ANXA4 ANXA5 ANXA6 BDH2 BGN CD14 COL18A1 COX4I1 COX5A COX6C CPT2 CSH1 CSH2 CYP11A1 CYP19A1 DAD1 DCN DDOST ECH1 FABP4 FABP5 HADHA HADHB HSD11B2 HSD17B1 HSD17B2 HSD3B1 HSD3B2 HSPG2 KDSR LPCAT3 MGAT1 MRC1 RPN1 RPN2 SLC27A2 SPTLC1 STS STT3A STT3B
